Paper: PMC6193676
Source: Rummagene, which extracts columns of genes from supplementary tables. Genes are given as human symbols even where the study used another organism, and not in the table's order.

Column: pone.0205870.s005.docx-0-Strain
Caption: Yeast strains used and generated in this study are listed in **S1 Table**  Yeast strains used or generated for this study.(DOCX)  Click here for additional data file
Genes (16): FGFR1 GNRHR KISS1R CHD7 FGF8 NHLH2 FGF17 DUSP6 SPRY4 IL17RD PROKR2 LHB SEMA3A HS6ST1 TAC3 WDR11
